Paper: PMC9017037
Gene lists read by software from the paper's tables and supplementary files (Rummagene). Names were converted to human gene symbols, whatever the organism studied; row order is not kept.

Column: 40246_2022_Article_384.nxml--Target
Caption: serve as a novel prognostic diagnostic biomarker or potential therapeutic target for OS (Table **2**)  Potential clinical application of m6A methylation in osteosarcomaMETTL3, KIAA1429, HNRNPA2B1, FTO, METTL14, YTHDF2METTL3 and ALKBH5ALKBH5WTAPKIAA1429YTHDF2
Genes (6): ATAD2, DRG1, HMBOX1, LEF1, TRIM7, YAP1
